Paper: PMC9582692 (part 1 of 2)
Gene lists read by software from the paper's tables and supplementary files (Rummagene). Names were converted to human gene symbols, whatever the organism studied; row order is not kept.

Column: CAM4-11-3886-s006.docx-0-Gene
Caption: in the low‐risk group and 24 genes were upregulated in the high‐risk group (Table **S3**)  Table S3  Click here for additional data file
Genes (138): ACKR1, ACY3, ADH1B, ADIPOQ, AREG, ARHGAP36, ARHGAP40, ASCL1, BPIFB2, BTNL9, C6orf15, C7, CAVIN2, CCL17, CCL19, CCL21, CD1C, CD1E, CD207, CD52, CD69, CD79A, CD79B, CEACAM5, CEACAM6, CGA, CHI3L1, CHIT1, CHRDL1, CIDEA, CIDEC, CLDN5, CLEC10A, CNN1, COL17A1, CPLX2, CR2, CRISP3, CSN1S1, CTSG, CXCL1, CXCL13, CXCL2, ECRG4, EGR1, FABP4, FAM110D, FAM25A, FCER1A, FMO2, FOS, FOSB, G0S2, GPD1, GPIHBP1, GPR171, GZMK, GZMM, HHIPL2, HLF, HSPB6, IGL, IL33, IL6, IL7R, INMT, ITGA7, ITIH5, ITM2A, JCHAIN, KCNIP2, KRT1, KRTDAP, LCN2, LEP, LGALS7B, LIPE, LTB, MEOX1, MEOX2, MFAP4, MMRN1, MS4A1, MT1M, MUC2, MYBPC1, MYH11, NFKBIZ, NGFR, NR4A1, NR4A3, NSG2, OLFM4, OR2I1, OXTR, PDK4, PER1, PI16, PI3, PIGR, PLA2G2A, PLA2G2D, PLIN1, PLIN4, POU2AF1, PSCA, PTGDS, PTN, RBP4, RHCG, RRAD, S100B, S1PR4, SAA1, SAA2, SAA2-SAA4, SELP, SERPINF2, SLC27A2, SLC28A3, SLC9A2, SMR3B, SPDYC, SPIB, SYT13, SYT8, TCN1, TESC, TNXB, TP63, TRARG1, TSHZ2, VMO1, VPREB3, WT1, XDH, ZAP70, ZFP36

Column: CAM4-11-3886-s002.doc-0-Gene
Caption: (59 upregulated and 54 downregulated) in BC patients by univariate Cox regression analysis (Table **S2**)  Table S2  Click here for additional data file
Genes (112): AGPAT1, AIFM1, AIMP1, AIMP2, AK3, ANKDD1A, ARID5A, ATP6AP1, BCAP31, BEND5, BIN3, BTBD6, BTG1, BTN3A3, C1S, C8orf33, CACNA1H, CCT4, CD24, CDK8, CEBPD, CISD1, CLCNKB, CPNE3, CSRNP1, DDB2, DENND5A, EIF4EBP1, ELOC, ENOSF1, ERRFI1, ESRP1, ETS1, FAM114A1, FLT3LG, FZD7, GBP2, GMFG, GRIP1, GSN, HSP90AA1, HSPA4, HSPA9, IL13RA1, IRF2, JAK1, JAK2, JUN, JUND, KDELR2, MAFF, MAGT1, MAP2K6, MCTS1, MRPL13, MYO15B, NEDD9, NFKBIA, NFKBIZ, NUP43, P4HA2, PAICS, PCMT1, PDLIM4, PGAM1, PGK1, POLR3GL, PRAME, PRF1, PSMD10, PTK2, QPRT, RAD1, RAD51, RAD54B, RCL1, RNF4, SAV1, SCYL2, SDC1, SERTAD1, SGCE, SH3BP4, SHMT2, SLC19A1, SLC25A32, SLC38A1, SLC47A2, SOCS3, SORBS1, SRSF5, STAT4, STIP1, STOX1, STX11, TAF9B, TBC1D4, TMEM65, TNFAIP3, TNIP1, TPD52, TSLP, TUBA1C, TXNDC9, TYW2, UBA7, VBP1, VDAC1, VHL, YWHAB, ZNF623, ZNF655

Column: CAM4-11-3886-s004.doc-0-Down-regulation_N_1805
Caption: TCGA database, there were 1805 downregulated and 1932 upregulated AHGs in BC tissues (Table **S1**)  Table S1  Click here for additional data file
Genes (176): ABL1, ACACB, ADAM17, ADAMTS9, ADD1, ADORA2B, AGO1, AGPAT2, AK4, AKT3, ALPK3, AOX1, ARHGAP29, ATF7IP, ATG9A, ATR, ATRX, B4GAT1, BCL2L2, C7, CACNA1C, CAPN5, CASP1, CAVIN1, CCDC102A, CCDC50, CCDC80, CCND3, CCNT2, CD47, CD81, CDC42EP1, CFD, CHST3, CIDEB, CLMP, CNTNAP4, CRIM1, CSGALNACT1, CSRP1, DCC, DDR2, DDX3Y, DENND5A, DIXDC1, DKK3, DNAJA2, DSC3, DSE, ECE1, EGF, ELL2, ENOSF1, FDFT1, FKBP5, FMNL2, FNDC3B, GATB, GIMAP1, GIMAP7, GLTP, GNAQ, GTF2I, HDHD2, HECTD3, HLA-E, HMGN3, HOXA5, HOXD4, HSPG2, IFFO1, IL17RA, IL6, IL6R, IMMP2L, IRX2, ITGA3, ITGB3, JAK1, JCHAIN, KANK1, KCNIP4, KCNK2, KIT, KLHL9, KRT23, LAMC2, LCAT, LDLR, LEP, LMO2, LRIG1, LRP5, LSAMP, MAPK10, MAPK8, MARCKS, MBTPS1, MCAM, MED13L, MPZL2, MSX1, MT-CO1, MTX3, MXRA7, MYO18A, NDRG2, NFKB1, NLE1, NNMT, NR1D2, NTAN1, NUDT11, OGT, PBXIP1, PCCA, PCGF5, PCYT1B, PDE4D, PDGFD, PDK2, PER3, PHLDB2, PINK1, PITPNA, PKP2, POLK, POU6F1, PRKCH, PRMT2, PXDC1, RASL12, RIPOR2, RPL7, RXRA, S1PR1, SAA1, SAMTOR, SCD, SCGB1A1, SETX, SFRP1, SLC12A2, SLC23A2, SLC25A16, SLC6A16, SMOC1, SNX33, SOX9, SP100, SRPX, STAT5B, STOX1, STOX2, TCN2, TESK1, TEX10, THBD, THSD7A, THYN1, TNFRSF10B, TNS4, TRAF6, TREH, UBC, ULK2, VAMP5, VEGFC, VSIR, VSNL1, YWHAG, ZNF10, ZNF45, ZNF451, ZNF518A, ZNF75D

Column: CAM4-11-3886-s004.doc-0-Down-regulation_N_1805_1
Caption: TCGA database, there were 1805 downregulated and 1932 upregulated AHGs in BC tissues (Table **S1**)  Table S1  Click here for additional data file
Genes (179): ABCA1, ACAT1, ACSF2, ADAMTS3, ADM, AFAP1, AIFM2, AKAP10, ANGPTL1, ARHGEF40, ATG2B, ATP8A1, ATP9B, ATXN3, BACH1, BACH2, BTN3A3, CABLES1, CACHD1, CARD16, CBX6, CCDC136, CCNH, CD99L2, CETP, CHRM1, CNN2, CPEB3, CRYAB, CRYZL1, CTNS, CTSG, CUBN, CYB5R3, CYP3A7, DCUN1D4, DDX19B, DES, DOCK7, DUOX1, DUSP6, ECHDC1, EHD2, EHD4, EIF1AX, EIF2D, ENDOD1, ETF1, FAM171A1, FAM241A, FBXO42, FLII, FLNA, FOXJ3, FZD1, GABRE, GAL3ST1, GAS6, GEM, GFAP, GPALPP1, GPER1, GPN3, GRB10, H6PD, HACL1, HDDC2, HEG1, HEPH, HOXA10, HTRA1, HYCC2, IRS2, ISCU, ITGA7, ITGB4, KAT5, KCNJ8, KDM4C, KLHDC1, KRT14, LAMB4, LAMC1, LGALS1, LGALS3, LMOD1, LRAT, LRP6, MBD2, MCL1, MECOM, MEIS1, MFAP4, MME, MMP19, MMP2, MPP1, MYO15B, MYOM2, NAMPT, NEK7, NEURL1B, NHS, NHSL2, NID1, NMT1, NOS1, NR3C1, NR3C2, NTN4, PCDHGC3, PCK1, PDE4B, PDGFC, PDP1, PENK, PIR, PKD2, PLA2G4A, PLAGL1, PODXL, PPARA, PPTC7, PRKAR2A, PRKCA, PRPF38A, PRPSAP1, PRRX1, PTGDS, PYGL, RAB11FIP2, RAD54L2, RAPH1, RBM33, RIOK3, RPL36AL, RPS6KA5, RUSC2, RYR3, SAMD4A, SCAF11, SCARB2, SEMA5A, SHMT1, SLC14A1, SLC16A2, SLPI, SMTN, SOCS3, SOS2, SPEG, SPON1, SSPN, STK17B, SYNC, SYNPO, TAB2, TBC1D9B, TBPL1, TCF25, TFAP2C, TFDP2, TJP2, TMEM237, TNFAIP8, TNFRSF1B, TNIP1, TUBA8, TXNIP, UBA7, UBOX5, UBR2, URB1, USP34, USP53, VPS11, YPEL5, ZFX, ZFYVE1

Column: CAM4-11-3886-s004.doc-0-Down-regulation_N_1805_2
Caption: TCGA database, there were 1805 downregulated and 1932 upregulated AHGs in BC tissues (Table **S1**)  Table S1  Click here for additional data file
Genes (176): ACOT2, ACSL5, ACSM3, ACTN1, ADAMTS5, AFF1, AFP, AGPAT4, ALG13, AMOT, ANGPT1, ANKRA2, AOC3, APOD, ARLN, BBX, BCL2, BCL2L10, BIN3, C1QTNF1, C1S, CAB39L, CARD10, CARD8, CAV1, CCL2, CD302, CD55, CDC50A, CEBPA, CEBPD, CEP112, CFLAR, CLCNKB, CLK3, CRTAP, CSAD, CXCL12, CXCL6, DAAM1, DAPL1, DDX19A, DENND4C, DPH3, DTNA, DUSP7, EEF1AKMT3, EID1, EIF5, ENG, EPHA7, EPS15, ERRFI1, EVA1C, EYA4, FAT2, FBXO17, FEZF2, FHL5, FHOD3, FLT1, FRMD6, FSCN3, FST, FZD7, GABRP, GBE1, GCLC, GJC2, GNAI1, GPATCH8, GSTA4, GYPC, HAUS2, HERPUD1, HOXD10, HSPA4L, INPP1, IRX1, ITGA1, JAG1, JCAD, KAT2B, LAMB1, LEPR, LHFPL6, LMNA, MAFB, MAGEH1, MAP1B, MAPK7, MGLL, MSRB3, MTHFD2L, NCAM1, NDNF, NDST2, NFIA, NIPAL3, NISCH, NLRX1, NOS3, NPR1, NT5E, NXN, PDGFRA, PGM5, PGPEP1, PITPNB, PLCD1, PLCG2, PLIN2, PLXNA1, PML, PMP22, PNMA2, POLR1E, PPP3CB, PRELP, PROX1, PRSS12, RAG1, RAPGEF4, RASSF1, RBP4, RBPMS, RCAN2, RFTN1, RHOBTB3, RNF169, RNF185, RNF38, RPL22, RWDD3, SCPEP1, SEMA6A, SERPINB8, SERPINF1, SERPINI2, SGK1, SH2B3, SLC25A6, SLC29A1, SLC38A2, SLCO4A1, SLITRK5, SP1, SPG7, SPRY4, SPTAN1, SSBP3, SYNRG, SYPL1, SYT2, TAF1, TAF1C, TEK, TGFBR2, THRA, TM4SF1, TMX4, TNFRSF17, TNFRSF21, TNFSF12, TRAF3IP2, TRIM13, TSC22D2, UBE4B, VIM, WWTR1, ZC3H7A, ZEB2, ZFYVE9, ZNF177, ZNF22, ZNF827

Column: CAM4-11-3886-s004.doc-0-Down-regulation_N_1805_3
Caption: TCGA database, there were 1805 downregulated and 1932 upregulated AHGs in BC tissues (Table **S1**)  Table S1  Click here for additional data file
Genes (178): ACADVL, ACER3, ACKR5, AJUBA, ALDH1A1, ALOX15B, AMOTL2, ARL6IP5, ATN1, BCL6, BEND5, BHLHE41, BIRC2, BNIP2, BNIP3, BTG1, BTG3, C3, CALM1, CCDC107, CDC42EP2, CDC42EP3, CDK14, CELF2, CHIC2, CHM, CLCN4, COL15A1, COL4A6, COPS2, COX4I1, CREBBP, CREBL2, CRK, CSDE1, CSF3, CTDSP2, CYTH3, DAB2IP, DDB2, DDX3X, DECR1, DRAM1, DUSP1, DUSP3, DYM, EGR1, EGR3, ELMO1, ENPP4, ENTREP1, EPHA2, EPHA5, EXOSC8, F3, FBXW11, FGD5, FHL1, FHL2, FILIP1L, FLNC, GALK2, GDF10, GGNBP2, GLIS1, GLRB, GNAL, GNS, GSTP1, HAP1, HBEGF, HRH4, HSPB8, ICA1L, ICAM2, IDH1, IFI16, IFT46, IL13, IL7, ITPKB, KCNA2, KCNMA1, KIF1B, KLF11, KRR1, KRT5, LAMB3, LARP6, LPIN1, LRP1, LRRC32, LSM6, LXN, LYST, MAFF, MAP3K7, MASP1, MBP, MMP24, MMP7, MMRN2, MPZL1, MT1A, MYO5A, NCF4, NEDD9, NFYB, NGF, NLRP14, NOTCH2, OSMR, OTUD3, PCMTD1, PDZD2, PEMT, PERP, PHF13, PHLDA3, PIM1, PJA2, PKP1, PLEKHA2, PLK2, PLLP, PNRC1, PPARG, PPP2R2A, PPP3CA, PPP3R1, PRIMA1, PRKAB2, PTPN11, R3HCC1, RAMP2, RAPGEF3, RASA1, RAVER2, RBMS1, RGCC, RIPK1, RND3, RNF125, RPL3, RPS6KA2, RRAGD, RTL8C, RTN1, S100A10, S100A4, SAA2, SARM1, SAV1, SLCO3A1, SOCS2, SRSF5, STX11, SUCLG2, TF, TGDS, TMEM128, TMEM140, TNFRSF10A, TNFSF14, TOX, TPST1, TRMT5, TSC22D3, TSPYL2, TTLL3, TUBB2A, USP13, VEGFB, XPC, ZFC3H1, ZNF654, ZNF655, ZNF84

Column: CAM4-11-3886-s004.doc-0-Down-regulation_N_1805_4
Caption: TCGA database, there were 1805 downregulated and 1932 upregulated AHGs in BC tissues (Table **S1**)  Table S1  Click here for additional data file
Genes (174): ABI2, ABR, ACAP2, ACHE, ACSL4, ADAM10, ADARB1, AK5, AKR1B1, AMD1, ANGPTL4, ANKDD1A, ANKRD35, ANKRD44, ARHGAP26, ARHGEF6, ARL10, ATF4, ATG14, ATP2B4, B3GLCT, BCKDHB, BCL6B, CAPZA2, CCNG1, CCPG1, CD59, CDH22, CDS2, CHP1, CITED2, CLU, CNRIP1, CTDSP1, CYP39A1, CYS1, DDX18, DOK4, EFEMP1, EFNA5, EP300, FABP5, FAM13A, FAS, FBLN5, FCHSD2, FGF2, FGF9, FGFRL1, FOSL2, FRZB, FTL, GADD45A, GAS2, GJA5, GLIPR2, GNA11, GNG11, GPC6, GPD1L, GPNMB, GPR161, GPRASP1, HGF, HIBCH, HIC1, HIF3A, HIVEP3, HOOK2, HYPK, IGF2R, IGFBP1, IL18R1, IL33, INHBB, INPP5D, ITM2A, ITSN1, JUN, JUNB, KANK2, KBTBD11, KCNMB1, KCP, KLF10, KLF8, KLHL20, KLRC4, KRT15, LDHB, LPAR1, LPL, MAP1LC3B, MAP2K3, MAP3K8, MAP4K5, MEIS2, MERTK, MFNG, MGAT1, MINK1, MT-ND4, MTUS1, MXI1, N4BP2L2, NADK, NECTIN1, NEDD4L, NEIL1, NEURL3, NEXN, NF1, NHEJ1, NRG1, NUDT15, PARM1, PDGFRL, PHF21A, PKIG, PLTP, PNMA1, POLR1F, PPL, PPP2CB, PRELID2, PRKD1, RAB3GAP1, RADIL, RAPGEF1, RGMB, RHOB, RNASEL, RPL5, RRAGA, RRAS, RSL24D1, SDC2, SEC14L1, SELE, SF1, SH3BP2, SIRT3, SKI, SLC15A4, SMIM8, SORBS3, SORT1, SPTBN1, SUSD1, SYNE1, TACC1, TCF15, TCF7, TCF7L1, TFPI2, TIAM2, TM4SF20, TMEM245, TNKS, TRIM63, TRIM8, TRIOBP, TSHZ3, TSLP, TULP3, UACA, UBR4, USP31, VWF, WWC1, ZBTB47, ZC3H12A, ZNF214, ZNF292

Column: CAM4-11-3886-s004.doc-0-Down-regulation_N_1805_5
Caption: TCGA database, there were 1805 downregulated and 1932 upregulated AHGs in BC tissues (Table **S1**)  Table S1  Click here for additional data file
Genes (179): AACS, ABHD14A, ACER2, ACOT9, ADAM33, ADCY4, ADD3, AKAP1, ANGPTL2, ANKMY2, ANO1, ANXA2, APPL2, ARHGAP23, ARHGEF10, ARHGEF17, ARMCX4, ARNT, ATM, ATP7A, BAZ2B, C1R, CASP4, CCDC9B, CCND2, CD58, CDH4, CHST2, CLDN15, CLK1, CNOT7, CSF1, CSRNP1, CTH, CTNND1, CXCL2, CXCL5, DEPP1, DLAT, DNAAF9, DNAJB9, DORIP1, DUSP8, DYNC1I1, EEF2K, EHF, ELF2, ELP5, EP400, ETS2, F8, FAM107B, FAT1, FBXL3, FBXO32, FKBP9, FLT3LG, FOXN3, GABARAP, GATM, GGCX, GLUD1, GPR146, GRK3, GSN, HDAC5, HHEX, HIC2, HIF1AN, HLF, HOOK3, HSPA12A, ID4, IFNAR1, IFRD1, IGF1, IGF2, IL16, IL1R1, INSR, ITCH, ITGA2, ITGA6, ITPR2, KCNH8, KCTD20, KDR, KDSR, KLF13, KLF6, KLHL21, KLHL24, KLHL29, KRT17, KYAT3, LAMB2, LBH, LDB3, LHFPL2, LITAF, LNPK, LRRC3B, MAP2K1, ME1, MID1, MLXIP, MLYCD, MRGPRF, MYH11, MYH9, NACC2, NCK2, NOTCH4, NR4A2, NSG1, NYNRIN, OSR2, PCDHB13, PDGFA, PDLIM4, PEX12, PGM1, PIK3R1, PLD2, POLR2M, PPM1F, PPP1R12B, PPP2R5B, PREX2, PRKCQ, PTGER4, PTPRG, PTX3, RAB21, RALGDS, RAPGEF2, RAPGEF5, RARRES2, RHOJ, RIC1, ROCK1, RORA, RPS27A, RWDD2B, S100A6, SACS, SATB1, SEMA6D, SF3A1, SGK2, SIK1, SIRPA, SLC25A20, SNX1, SNX7, SOSTDC1, SOWAHC, STARD13, SYF2, TBC1D4, TCF4, TES, TIMP3, TK2, TLE1, TMEM120B, TSKU, TSLIG2, TUBA1A, VSTM4, XPO7, YPEL1, YTHDC1, ZBTB44, ZCCHC14, ZFP91, ZNF226, ZSCAN18, ZYX

Column: CAM4-11-3886-s004.doc-0-Down-regulation_N_1805_6
Caption: TCGA database, there were 1805 downregulated and 1932 upregulated AHGs in BC tissues (Table **S1**)  Table S1  Click here for additional data file
Genes (178): ACSS2, AKAP11, AKIRIN2, AKR1C3, ALDH3A2, ALDH4A1, AMPD1, ANK2, ANO6, ARFGAP3, ARHGAP10, ARHGEF7, ASAP2, ASXL1, ATF1, ATF3, BAG5, BCL2L13, BCLAF1, BDH2, BMAL1, BTBD6, CALD1, CAMKK2, CASP10, CCDC68, CLIP2, CLIP4, CREG1, CRHR2, CSRP2, CXCL3, CYLD, DAPK2, DEPTOR, DPP4, DSG2, EGFR, EGLN1, EPAS1, ESYT1, ETV1, F2RL1, FBN1, FEZ1, FGFR1, FZD5, GCLM, GDF7, GIPC2, GPM6B, GPX2, GRAMD1C, GTF3C3, HBP1, HEY1, HNRNPDL, ID1, JAZF1, JMJD1C, JUND, KANK3, KCNJ14, KLF4, KPNA5, KSR1, LIPE, LMO3, LPAR6, LRRN3, LSS, MAB21L1, MAFK, MAOA, MAP3K4, MAP7D1, MAPK1, MAST4, MBTD1, MEF2A, MET, MFN2, MICA, MITF, MLLT10, MLLT6, MRAS, MTHFD1, NAA80, NAB1, NAV2, NFKBIZ, NLRP1, NOTCH1, NPC2, OLFML2A, OPTN, OSTM1, OXSR1, PAM, PARP4, PARVA, PCDH9, PDE8A, PDK4, PDLIM1, PECR, PELI2, PHLDA1, PLAT, PNMA8A, PODN, POFUT4, POLR3GL, PPA1, PPM1A, PPP1R3C, PPP3CC, PRKG2, PTGIS, PTGS2, PXN, RASA4, RB1, RBL2, RFC1, RGS12, RIMKLB, ROBO1, ROBO4, RPH3A, RPH3AL, RPS18, RUBCNL, RYK, SCARB1, SDCBP, SELENOV, SERTAD1, SETMAR, SLC24A3, SLC25A53, SLC6A2, SLMAP, SMAD6, SOBP, SPATA18, SPRY2, SREK1IP1, SSH1, STEAP3, STK17A, SVIL, SYNE3, SYNGR1, SYNPO2, TADA2A, TAS2R14, TFCP2L1, TNS1, TOB2, TPM1, TPM2, TRAF3, TRPC1, TUB, TUBB6, VCL, VWA8, VWC2, WEE1, ZCCHC24, ZFR, ZMAT3, ZNF189, ZNF274, ZNF337, ZNF395

Column: CAM4-11-3886-s004.doc-0-Down-regulation_N_1805_7
Caption: TCGA database, there were 1805 downregulated and 1932 upregulated AHGs in BC tissues (Table **S1**)  Table S1  Click here for additional data file
Genes (177): ABCB1, ACTA2, ACTR1B, ACTRT3, AGO4, AGPS, AHNAK, AKAP12, AKAP6, AKR1C1, ALDH3A1, ALDOC, ANG, ANPEP, ANXA3, ANXA5, APBB2, APIP, APPL1, ARHGAP5, ARL4C, ARR3, AXL, BCL11A, BCR, BIRC6, BTN2A1, C2CD2, CAST, CAV2, CAVIN3, CCNB1IP1, CCNY, CD248, CD93, CEPT1, CH25H, CHKA, CHRDL1, COL27A1, COL7A1, CORO1C, CRADD, CREB3L2, CREB5, CRLF2, CRTC3, CXCR2, DDIT4L, DHRS3, DISC1, DNAJB4, DSG3, DST, DYRK3, ECM2, EDN1, EIF1B, EIF2B3, ENPEP, ENPP2, EOGT, EPHB1, ERCC5, F13A1, FBXO8, FERMT2, FOXO3, FYN, GCSH, GNG12, GOLGA4, GPRC5B, GPX3, GRAMD2B, GSTM2, HERC3, HOXD9, ID3, IDH3A, IER2, IER5, IGFBP3, IP6K2, IREB2, KIAA1671, KIF5A, KLHL2, LAMA4, LAYN, LDAF1, LIMCH1, MAP1A, MAP2K6, MBNL1, MED12, MEF2C, MRPL46, MYADM, MYLK, MYO1C, NAP1L1, NEDD4, NEK3, NFASC, NFIC, NFKBIA, NMBR, OSBPL9, OTUD4, PAN2, PAQR3, PAX3, PDCD6IP, PDLIM3, PEX3, PGAP1, PHF1, PLEKHH2, PPP1R12A, PRKAR1B, PTCH1, PTPRB, RAB9A, RASA3, RGS13, RIMS3, RIPK4, RPA1, RRAD, SBF1, SEMA3E, SERINC3, SGSM2, SIK3, SLC12A4, SLC25A12, SLC25A36, SLC31A2, SLC43A3, SNRK, SNX19, SOD2, SPAG9, SRRM2, ST3GAL5, STAT4, STOM, SUPT3H, SV2A, SV2C, SYNM, SYTL3, TAF1D, TAS2R10, TBC1D2B, TCEAL9, TENT5A, TGFB1I1, THUMPD1, TIPARP, TLE2, TMT1A, TRIO, TRPM6, TSGA10, TWIST1, UIMC1, WASF2, WNT2B, ZBTB16, ZBTB20, ZFP36, ZFTA, ZNF114, ZNF44, ZNF529

Column: CAM4-11-3886-s004.doc-0-Down-regulation_N_1805_8
Caption: TCGA database, there were 1805 downregulated and 1932 upregulated AHGs in BC tissues (Table **S1**)  Table S1  Click here for additional data file
Genes (175): ACKR3, ACTG2, ADCY3, ADGRA2, AK3, AKAP19, ALDH1A2, ANGPT2, ANKRD37, ANXA1, ARRB1, ATP1A2, BMP4, BNIP3L, BOK, C1orf21, C6orf58, CD200, CDKN1A, CDKN2C, CDV3, CERK, CLIC4, COG6, COL14A1, COL4A2, CPVL, CTDSPL2, CTNNAL1, CTNNB1, CUTC, CXCR1, CYP3A5, DCHS1, DENND2A, DPT, DPYSL3, DSC2, EFEMP2, EFS, FCGBP, FERMT1, FLI1, FOS, GAB2, GSPT2, HIVEP2, HOMER1, HOXD8, HTR4, IGF2BP2, IGFBP4, IRF2, IST1, ITGA8, ITGB1, ITPR1, JAK2, KBTBD13, KCNIP1, KIRREL1, KLF7, LNPEP, LPCAT4, LRP4, LY75, MAP2, MAP3K14, MAP3K3, MAP3K5, MAPK11, MAPK14, MAPRE2, MARVELD1, MAT2B, MGST2, MIS18BP1, MT-CO2, MT1X, MTMR2, MTRF1, MYL9, MYOF, NCKIPSD, NECTIN3, NFE2L2, NFIB, NMRK1, NOVA1, NR4A1, NRN1, NUAK1, ODC1, PALD1, PALLD, PAN3, PCYT1A, PHYH, PIGK, PLCL1, PLPP3, PRF1, PRICKLE2, PRKAA1, PRSS16, PTGER2, PTHLH, PTPN13, QKI, RANBP6, RAP1A, RASGRP2, RCHY1, RCL1, RGS3, RLF, RNMT, RRAS2, SAMHD1, SCARA3, SCHIP1, SECISBP2L, SERTAD2, SGCE, SH3GLB1, SLC2A3, SLC39A14, SLC47A1, SLC47A2, SLFN5, SMAD5, SNAI2, SNAPC1, SNTA1, SORBS1, SORBS2, SORL1, SPRY1, SRGN, ST3GAL6, STX16, TAC1, TAGLN, TENT4A, TGFA, TGFBR3, THAP12, THRB, TIMP2, TJP1, TLR2, TMEM100, TMEM35A, TMEM50B, TNRC6A, TOR1AIP1, TP53I3, TP63, TRIM29, TSPAN4, TSPOAP1, TTC28, TUBGCP6, UGP2, USP47, VPS51, VSIG10, VWA5A, WAC, WDR7, WHAMM, WIF1, YAP1, YPEL4, ZBTB14

Column: CAM4-11-3886-s004.doc-0-Down-regulation_N_1805_9
Caption: TCGA database, there were 1805 downregulated and 1932 upregulated AHGs in BC tissues (Table **S1**)  Table S1  Click here for additional data file
Genes (178): ABLIM3, ACAA2, AGFG1, ALDH1A3, ALDH2, ALDH7A1, ANAPC10, APC, ARID5A, ARPP19, ARRDC3, ASPH, ATPAF1, AVPI1, B3GNT2, B3GNT5, BMX, CAMK2G, CAP2, CARF, CCRL2, CCSER2, CD40, CDKN1C, CDO1, CEBPB, CFL2, CHPT1, CIZ1, CPAMD8, CTIF, CX3CL1, CXCL1, DCTN6, DFFA, DHRS9, DIAPH2, DICER1, DMD, DPYSL2, DUSP14, DUSP2, DYNC1H1, EIF2A, EPB41L2, EPB41L3, ERICH1, ETS1, EVC, FAM162B, FBXO2, FFAR4, FGF11, FOXE1, FRRS1, FXYD6, GABARAPL1, GBP2, GLS, GMFG, GPLD1, GPR155, GPR3, GPR87, GRHL1, GRK5, GSTA1, GULP1, HOXA4, IFNGR1, IFT57, IL15, IL1RAP, IL6ST, IMPACT, IRF4, ITGA9, ITIH5, KCNB1, KCNN3, KCNN4, KTN1, LGALSL, LIMK2, LIMS1, LRCH2, LYRM9, MAP4, MAP4K4, MAPK3, MCFD2, MEST, MICAL3, MKLN1, MLLT3, MN1, MYC, MYH10, MYOCD, MYZAP, N4BP1, NDUFAF4, NFIL3, NIPAL1, NOAZFP, NPR2, NQO2, NRP2, OGDH, PCM1, PCNX4, PDLIM5, PDPR, PFKFB1, PFKFB3, PHACTR2, PIK3IP1, PIP4K2B, PKD1, PKDCC, PKNOX2, PLPPR4, PLXND1, PPARGC1B, PPP1R15A, PPP1R3B, PRDM2, PTAR1, PTPN14, RAP1B, RBPJ, RCAN1, REEP2, RNF13, RPP30, RUNX3, S100A3, SCGB3A1, SCN9A, SETD7, SGCB, SHOX2, SIDT2, SIRT2, SLC29A4, SLC41A2, SLC46A3, SMURF2, SNX9, SPNS2, STAB1, STBD1, STXBP1, STXBP5, SWAP70, TCEAL2, TMEM200B, TMEM218, TMEM71, TNFAIP3, TNFRSF10D, TNFRSF1A, TRIM22, TRO, TSHZ1, TSPAN18, TTLL11, VLDLR, VPS13D, WASHC4, WSB1, WTAP, WTIP, YBX3, ZBTB1, ZFP36L2, ZNF229, ZP1
